Gene lists read by software from the paper's tables and supplementary files (Rummagene). Names were converted to human gene symbols, whatever the organism studied; row order is not kept.

Genes (415): ABCA13, ABCB4, ACSL6, ADAMTS4, ADD2, ADH1A, ADH1B, ADH1C, ADH4, ADM, AHNAK2, AHSP, ALAS2, ALB, ALOX12, ALOX5, ALPK2, AMTN, ANK1, ANO1, ANO5, ANXA3, APCDD1L, APOD, AQP9, AREG, ARG1, ARMH1, ASPN, ATP2C2, AZU1, B3GALT2, BCL2A1, BEX1, BEX2, BFSP1, BGLAP, BHLHE22, BLNK, BPI, BSPRY, C12orf75, C1QTNF3, C1QTNF6, C5AR1, CA1, CA12, CA2, CADM1, CALCR, CAMP, CBLN2, CCDC102B, CCL23, CCL8, CCN5, CD177, CD38, CD5L, CDA, CDH1, CDH11, CDH2, CEACAM3, CEACAM6, CEACAM8, CEBPE, CFP, CHI3L1, CHST6, CIDEA, CLC, CLDN1, CLEC1B, CLEC3A, CLIC3, CMTM2, CNTN1, CNTNAP2, COL10A1, COL11A1, COL13A1, COL14A1, COL15A1, COL16A1, COL17A1, COL1A1, COL1A2, COL21A1, COL22A1, COL24A1, COL2A1, COL3A1, COL5A1, COL5A2, COL6A1, COL6A3, COL7A1, COL8A1, COL8A2, COMP, CR1L, CRABP2, CRIP1, CRISP3, CRLF1, CSF3R, CST7, CTHRC1, CTSG, CX3CR1, CXCL10, CXCL11, CXCL14, CYP19A1, CYP4F3, CYS1, CYTL1, DEFA4, DEPP1, DGKI, DHRS13, DKK3, DNTT, DOK7, DPP4, DPPA4, DPT, E2F2, E2F8, ECM2, EGFL6, ELANE, EML1, ENTPD3, EPB42, EPX, EREG, F2RL3, FABP4, FAM167A, FAP, FASN, FAT3, FCER1A, FCN1, FCN2, FGG, FGR, FKBP5, FLRT3, FN1, FNDC1, FOXS1, FPR1, GABRB2, GADD45A, GATA1, GCA, GCH1, GDF6, GFI1B, GLI1, GLT1D1, GLT8D2, GLUL, GMPR, GP6, GPX3, GPX8, GSTT1, GXYLT2, GYPA, GYPB, H1-5, H2AC13, H2AC16, H3C2, HAL, HAPLN1, HBB, HBM, HBQ1, HECW2, HEMGN, HEY2, HK3, HMBS, HMCN1, HMGB2, HP, HPR, HRH4, HTR2A, HTR2B, IER5L, IFIT1, IFIT1B, IFITM5, IHH, IL11, IL18RAP, IL1R2, IL33R, IL40, INSC, IRAK3, IRS2, ISG15, ITGBL1, KANK4, KAZALD1, KCNH2, KCNS3, KEL, KLF1, KLK1, LALBA, LCN2, LEP, LGALS12, LIN7A, LMO7, LOX, LOXL1, LPAR4, LRG1, LRRC10B, LRRC15, LRRC17, LRRC7, LTF, LY6G6F, MAMDC2, MAP1B, MARCKS, MATN4, MDGA1, MED12L, MEGF10, MGAM, MMP1, MMP11, MMP16, MMP2, MMP25, MMP8, MMP9, MMRN1, MPO, MS4A3, MSMP, MT1H, MT1X, MXRA5, MXRA8, MYB, MYO1B, MYOC, MZB1, NAMPT, NEIL3, NFE2, NFIL3, NID2, NKG7, NNMT, NOX5, OGN, OLFM4, OLFML2A, OPCML, ORM1, OXTR, P2RY2, P2RY8, PADI4, PAMR1, PDE3B, PDGFRL, PDZK1IP1, PENK, PF4, PF4V1, PGAM2, PGLYRP1, PKD1L1, PKP2, PLAC8, PLXDC1, PNMA8A, POSTN, PPBP, PPP1R14C, PPP1R27, PRAM1, PRG2, PRG3, PRG4, PROK2, PRRT2, PRRT4, PRSS23, PRSS35, PRSS57, PRTFDC1, PRTN3, PTH2R, PTN, PTPRD, PTPRZ1, PTX3, RAB7B, RASSF9, RBM38, RCOR2, REP15, RETN, RETREG1, RGL4, RGS7BP, RHAG, RHBDL2, RHCE, RHD, RHOU, RNASE1, RNASE2, RNASE3, RPS4Y1, RRM2, RSPO2, RUNX2, S100A12, S100A8, S100A9, S100P, S1PR4, SAA1, SCARA5, SCN2B, SCN4B, SEC14L4, SELE, SEMA3D, SERPINB10, SERPINB2, SERPINE2, SERPINF1, SFRP4, SGCD, SGMS2, SHC3, SIGLEC12, SLA, SLC11A1, SLC16A10, SLC22A16, SLC22A4, SLC25A37, SLC26A8, SLC28A3, SLC2A1, SLC2A14, SLC2A5, SLC36A2, SLC7A5, SLC8A3, SLCO4A1, SLIT2, SLIT3, SMPD3, SNCA, SOX11, SP7, SPARC, SPOCK1, SPON2, SPTA1, SRGN, STAR, STMN2, SULF1, SYTL2, TCN1, TESC, TGM2, THBS2, THBS3, THSD4, THY1, TIMP4, TLR7, TMEM119, TMOD1, TNNT3, TPPP3, TREML1, TRH, TRIM10, TRIM58, TSPAN11, TTC39A, TUBB1, TUBB3, UNC5B, VNN2, VPREB1, VSTM1, VWC2, WNT5A, XAF1, XK, ZNF365, ZNF469
Column: 13018_2025_5459_MOESM2_ESM.xlsx-Sheet1-Supplementary_Table_1_The_DEGs_between_OA_and_normal_samples

Genes (19): COL21A1, CX3CR1, CXCL11, FAM167A, FPR1, IER5L, IRAK3, ITGBL1, LOX, LOXL1, MAP1B, MDGA1, PENK, PGAM2, RASSF9, RHOU, SFRP4, TGM2, XAF1
Column: 13018_2025_5459_MOESM5_ESM.xls-Sheet1-Supplementary_Table_4_The_candidate_genes_identified_through_LASSO_SVM-RFE_and_RF

Genes (26): ADH4, CLIC3, CNTN1, COL8A1, CX3CR1, CXCL10, CXCL11, FAM167A, GCH1, HMCN1, IL1R2, IRAK3, ITGBL1, KANK4, KLK1, LMO7, LOX, LOXL1, NNMT, PLXDC1, RHOU, SERPINF1, SIGLEC12, TPPP3, UNC5B, ZNF469
Column: 13018_2025_5459_MOESM5_ESM.xls-Sheet1-Unnamed_1

Genes (23): COL14A1, COL21A1, COL8A1, CRIP1, EML1, HMCN1, IFIT1, IL1R2, IRAK3, ITGBL1, LRRC17, MAP1B, NID2, PGAM2, PLXDC1, RHOU, RUNX2, SFRP4, SIGLEC12, SLIT2, SLIT3, UNC5B, ZNF469
Column: 13018_2025_5459_MOESM5_ESM.xls-Sheet1-Unnamed_2

Paper: PMC11755849
